Paper: PMC4588869
Gene lists read by software from the paper's tables and supplementary files (Rummagene). Names were converted to human gene symbols, whatever the organism studied; row order is not kept.

Column: supp_dyv052_dyv052Supplementary_Information.docx-3-Gene_symbol
Caption: Supplementary Data
Genes (21): LONRF1, SLC35F5, SACK1F, BRI3BP, IFT56, CIB4, ZMPSTE24, TCF4, SERPINH1, FANK1, IL1RN, HES1, EYA2, TMEM65, MPP3, MSANTD2, OR6F1, OR6N2, GAS2L3, NFE2L2, CMBL

Column: supp_dyv052_dyv052Supplementary_Information.docx-4-Gene_symbol
Caption: Supplementary Data
Genes (18): FGF11, ACADSB, RTN3, TMEM245, SIM2, ABCA5, ETS1, DERA, CLEC12A, KLRC4, CNN1, OR1S1, FGFBP3, RNF103, NR4A2, GAB1, FER1L5, CIAO1
